Gene lists read by software from the paper's tables and supplementary files (Rummagene). Names were converted to human gene symbols, whatever the organism studied; row order is not kept.

Genes (238): STEAP4, RLN1, SPP1, SLC39A6, OPRK1, GUCY1A1, ZC4H2, KITLG, RPL7, ATP8A2, GBP3, ANK1, AGR3, C1orf115, RPS18, IL17RD, SERPINA1, PFKL, HHIP, SFRP4, EIF3E, COMP, MMP14, DMRTA1, HMGCS2, SDK1, ITGA11, VGLL3, THBS2, VCAN, KIF12, NGEF, ZNF395, MDFI, HJURP, MMP15, EML6, SYT1, KCNK3, MRPS27, CYP1B1, FAM13C, LAMC2, CRIP2, MME, TMCC3, CSGALNACT1, LBH, NEFH, SDC1, ST6GALNAC5, PDLIM3, SLC39A8, F3, ALOX15B, RARG, HDAC9, TNFRSF21, DDIT4, PFKFB3, KLF5, RPL12, TNFRSF12A, GPRC5A, ITPR1, ENPP5, GJB2, NAPB, CDKN2A, PARM1, ELOVL2, ELF3, BHLHE40, LAMA3, VWA1, SLC5A1, SDC4, PLEKHG1, GLIPR2, ADM, DAB2IP, CELSR3, S1PR3, LFNG, SFTPA2, ZNF697, GGH, NDRG1, GOLM1, CPNE2, SOX9, MYC, KRT80, HGF, RIC8B, FABP5, ADAMTSL1, FYB2, AGRN, ADD2, COL12A1, RIMS2, PCDHB5, WNK2, OAS3, PLAT, IFI6, COL5A2, RPS5, COL9A2, SLC16A1, SLC7A5, NFIX, PGAP6, VSTM2L, CXCL14, ISLR, ANXA1, LDHA, KRT10, CTSB, PCDHB3, LRP1, SPTSSB, HIP1, SMS, SLC16A10, CCSER1, CUX2, ADRB1, TMEM26, GALNT12, POPDC1, NUDT10, IGF1, SPON2, PTPRM, CDCP1, RNF144B, SORD, PDE10A, UCP2, PKNOX2, AEBP1, HLA-DRB5, EEF1A2, CDH1, CLSTN2, SCAMP5, BACE2, RPL8, CACNB4, SOD3, ARHGEF3, KL, RPL26, C3, ADPRH, GPC1, VXN, PPARG, PTK6, MCCC2, RPL17, DMXL1, DPYD, PPP1R1B, MAPK4, SLC16A9, GREM1, S100A10, OTULINL, CDC42EP1, QPCT, ESRRG, ANKRD29, NTNG2, KRT19, RPS8, CAMK2N1, RPS27, ANK3, TLE1, LYZ, CPPED1, ZNF608, PLA2G2A, SH3PXD2A, APOD, AK5, SLC6A11, ANXA2, CHI3L1, CHST2, AMPD3, MUC1, LCN2, MYH14, FDFT1, MMP9, GULP1, TTYH3, RPS3A, PIGR, PLA1A, CDH3, FAM171A1, ELF5, RYR2, SLITRK4, MYBL2, CHGA, WNT11, CKAP2, ISG15, RPL22L1, PCDHB7, SOCS2, RRM2, ATP11A, CASP2, TMEM150C, CLDN1, PLEKHG4B, GNA15, THSD7A, BNIP3L, FAM149A, SYT7, ME1, DMKN, ADD3, RUNX1, RPS6, SORL1, NCALD, FRK, ERG
Column: mmc3.xlsx-S15_TCGA-PRAD_UniCOX-TCGA-PRAD_UniCOX

Paper: PMC10130690 (part 4 of 4)
